Paper: PMC6287013
Gene lists read by software from the paper's tables and supplementary files (Rummagene). Names were converted to human gene symbols, whatever the organism studied; row order is not kept.

Column: fphar-09-01373.nxml--Unnamed_2
Caption: regulated set with 15 entries. Results with the significant genes are shown in Table **2**  Number of genes with significantly altered expression 3 weeks after MDMA treatment in the hippocampus in the significantly altered transcription factor gene setsNTRK2RBBP6BMPR2GSK3BNFIXNTRK3CDH22
Genes (13): MAFG, CEBPB, GNAZ, ADGRB2, CAMK2N2, DCTN4, PPM1E, NCK2, DNAJB5, KLF1, RCN3, RFX3, NHERF1

Column: fphar-09-01373.nxml--Genes
Genes (13): CD3E, ADGRB2, CRK, NRAP, SEMA5B, KLF1, RPS6KA5, ZHX2, ENPP1, UBE2B, MYCL, PRKG1, ADAM23

Column: fphar-09-01373.nxml--Unnamed_4
Genes (12): ENPP2, ZHX2, GRIN2A, SEPHS2, RCN3, PLAG1, SH3BP5, ACVR1C, AMD1, CAMK2N2, KLF1, ADGRL2

Column: fphar-09-01373.nxml--Unnamed_5
Genes (11): TRPS1, ADCY8, ITGA1, NFIA, GRIA3, ACVR1C, IGSF1, KLF1, PLAG1, GSK3B, SH3BP5

Column: fphar-09-01373.nxml--Unnamed_6
Genes (11): ADGRL2, IGF2, PABPC1, PMP22, TCF4, LRP6, NTRK2, CDH9, DDX6, BMPR2, ATP2B3

Column: fphar-09-01373.nxml--Unnamed_7
Genes (9): DLGAP4, ALCAM, MYCL, TCF4, PLAG1, PRICKLE2, KDELR1, NFIX, PABPC1

Column: fphar-09-01373.nxml--Unnamed_8
Genes (10): NTRK2, PCDH17, BASP1, PLXDC2, PLAG1, TRPS1, RORA, ATP2B3, GNAO1, GDA

Column: fphar-09-01373.nxml--Unnamed_9
Genes (9): PDLIM5, CDH8, SLC4A4, GRIA3, BMPR2, GSK3B, POU3F2, CDH22, IGF2

Column: fphar-09-01373.nxml--Unnamed_10
Genes (8): ASCL1, DLGAP4, SLC5A3, SLC4A4, GSK3B, NFIX, ENPP2, MGLL

Column: fphar-09-01373.nxml--Unnamed_11
Genes (8): NTRK2, ADGRL1, NTRK3, RORA, DNMT3A, KCND2, TNR, IGF2

Column: fphar-09-01373.nxml--Unnamed_12
Genes (7): NTRK3, NFIX, CDH22, BMPR2, GSK3B, RBBP6, NTRK2
